Paper: PMC8841401
Source: Rummagene, which extracts columns of genes from supplementary tables. Genes are given as human symbols even where the study used another organism, and not in the table's order.

Column: Table_1.XLSX-Sheet1-Symbol
Caption: genes, 450 were also specific for pterygia in the validation data (Figure 4A and **Supplementary Table 1**)  Click here for additional data file
Genes (445): ABCB7, ABI3BP, ACAD8, ACSL1, ACTG1, ADGRD1, ADIPOR1, AHCY, AHNAK, ALAD, ALDH5A1, AMOTL2, ANKRA2, ANKRD27, ANXA4, ANXA5, ANXA7, AP1G1, AP3M1, AP3S1, ARCN1, ARF4, ARHGEF17, ARL6IP1, ARLN, ARNT, ATG101, ATP2B4, ATP5F1A, ATP5F1C, ATP5MC3, ATP6AP2, ATXN10, BCL2L2, BCL7B, BEX3, BTBD1, BTF3, BTF3L4, C12orf75, CAB39L, CACYBP, CALM2, CAPZA2, CAV1, CCN2, CCND1, CD164, CDC16, CDC27, CDH2, CDK2AP1, CEMIP2, CERS2, CHSY1, CIPC, CLDN11, CLDN12, CMPK1, CMTM6, CNBP, COA5, COL12A1, COMMD6, COPS4, COQ10B, COX7A2L, COXFA4, CPE, CPOX, CPXM2, CRCP, CRIPT, CRYZ, CSTF1, CUL3, CUL4A, CUTC, CXCL12, CYBRD1, CYSTM1, DAZAP2, DCAF12, DCN, DCTN4, DDX5, DERL2, DHX15, DHX38, DKK2, EAPP, ECPAS, EEF1A1, EFEMP1, EGFR, EID1, EID2, EIF1B, EIF2B1, EIF2S3, EIF3E, ELP3, ENC1, ENOPH1, ENTPD4, EPDR1, ERGIC1, ESD, ETFRF1, FAM174A, FAM20B, FAM91A1, FBLN2, FBLN5, FBXL5, FBXO34, FBXW2, FECH, FEM1B, FH, FHIP2A, FKBP9, FNDC3A, FOXJ3, FSTL1, G3BP2, GABARAPL1, GAS1, GBE1, GHITM, GLOD4, GLUD1, GNB1, GNG11, GNS, GPBP1L1, GSN, GTF2B, H2AZ1, H2AZ2, HACD4, HADHB, HAPSTR1, HARS2, HEBP1, HERPUD1, HIKESHI, HINT3, HIPK1, HMGN1, HNRNPA0, HNRNPA1, HNRNPD, HNRNPDL, HNRNPH1, HNRNPM, HPF1, HS6ST1, HSPD1, IFRD1, IGFBP5, IMMP2L, IMMT, IRF2BPL, ISCU, ITFG1, ITGB1BP1, ITM2B, KARS1, KAT2B, KCTD10, KDM1B, KIAA1191, KIDINS220, KIF13A, KIFAP3, KIFBP, LAMP2, LANCL1, LAPTM4A, LGMN, LOX, LOXL1, LPAR1, LSM14B, LUM, LYRM1, MAGED1, MAGEE1, MAGEH1, MAN1A1, MANBA, MAT2B, MBD1, MBTPS1, MCMBP, METAP1, MEX3C, MEX3D, MGARP, MGST1, MIPEP, MLH1, MLLT1, MMUT, MOXD1, MRPL18, MRPL3, MRPS16, MRS2, MTCL1, MTPN, MYL12A, MYL12B, NCBP2, NCOA3, NDC1, NDFIP1, NDUFB5, NDUFS2, NECAP2, NFU1, NID1, NIPAL2, NMD3, NONO, NOTCH2, NPTN, NQO1, NRBP2, NSUN2, NTN4, NUDT4, NUDT9, OCIAD1, OLFML2A, OS9, OSBPL9, OSR2, OSTC, OTUD1, PACSIN2, PAM, PARP16, PARP4, PATL1, PCMT1, PDCD2, PDE4DIP, PDGFC, PDHA1, PDHB, PDP1, PDSS2, PEPD, PEX2, PFDN4, PFN2, PGAP4, PGK1, PGM1, PGRMC1, PHF2, PHKA1, PICALM, PIGC, PIGK, PIGV, PLAA, PLEKHB2, PLK2, PLRG1, PLS3, PLSCR4, PMP22, PNRC2, POLG, PPA1, PPIC, PPP1CC, PPP2CA, PPP2CB, PPP4R1, PPP6C, PPT1, PRDX3, PRKAA1, PRKAR1A, PRNP, PSD3, PSMA5, PSMG2, PTGES3, PTPRJ, PYGL, PYURF, RAB1A, RAB22A, RAB28, RAB2A, RAB8B, RAB9A, RAP1GDS1, RASL11A, RBPJ, RCN2, REEP5, REPIN1, REPS1, RHOQ, RIDA, RMDN3, RNF103, RNF139, RNF38, RPL22, RPL23A, RPL7, RPL9, RPN1, RPN2, RPRD1B, RPS3A, RRAGA, RRAGC, RSL24D1, RTN4, SACM1L, SAFB, SCAF4, SCCPDH, SCD5, SDC2, SDCBP, SDE2, SDHB, SDHD, SEC13, SELENOF, SERINC3, SF3B1, SH3RF1, SIPA1L3, SLC16A2, SLC23A2, SLC25A5, SLC35A5, SLC35B3, SLC37A3, SLC38A2, SLC39A14, SMIM20, SMIM30, SMYD2, SNRPE, SNX1, SNX18, SP2, SPARC, SPOCK1, SPTLC1, SRGAP2, SRP54, SSPN, STK35, STMN1, SUCLG2, SULF1, SUMO1, TAB1, TAF12, TAF5L, TBL1XR1, TCEAL4, TCEAL8, TCTN3, TDP2, TDRD7, TFG, TGFBR1, TGFBR2, THBS1, THBS4, TIMM17A, TM2D3, TM9SF2, TMBIM6, TMED2, TMEM165, TMEM184B, TMEM242, TMEM47, TMEM59, TMX4, TOMM20, TOR1AIP1, TPT1, TRA2B, TRAM1, TRAPPC11, TRIP4, TRPC1, TSEN15, TSLIG3A, TSN, TSPAN3, TSPYL1, TTC5, TUBA1A, TWF1, TWIST1, TXNDC15, UAP1, UBAC2, UBE2D2, UBE2Q1, UBE2Q2, UBFD1, UBP1, UHMK1, UPRT, UQCRB, UROD, USP10, USP24, UTP3, VDAC1, VIT, WASHC5, WDFY3, WDR47, WLS, WNT5A, WRNIP1, YBX3, YPEL5, YTHDF3, YWHAG, YWHAH, ZFAND3, ZFP62, ZKSCAN3, ZMPSTE24, ZNF516, ZNF627
